Gene lists read by software from the paper's tables and supplementary files (Rummagene). Names were converted to human gene symbols, whatever the organism studied; row order is not kept.

Genes (693): P2RX7 PPL PTCD2 PPM1B NSG1 SLC6A8 PEX13 ORC6 MGST2 KCTD12 NIFK NFIL3 NOP10 NFYC ORAI2 PRMT5 PTPRJ JPT1 MICALL2 NOTCH1 PHB2 NLRC5 SNIP1 NSMCE1 MLLT3 RGL2 STK10 PARVG MTHFD2 NHLRC3 NFAT5 PEBP1 MTMR7 PREX1 MSH6 PLCD1 PRKCQ MCUB P2RY14 PDE4B POC5 NUMA1 MAF NOP2 RNF166 POLR1E NCOA7 ORC4 NUDT19 MINDY3 OXR1 RIOK2 NRCAM TRPC1 KCMF1 POLR2K TIMP1 PHGDH TLR1 NLK NUP214 NMI PDCD6IP PER1 NEK4 PTPN2 MXRA7 MOV10 MTSS1 NAE1 NAA38 NEDD4L MRPL23 MYLK RAD52 NDRG3 PIPOX PIGM SLC25A20 PKIB TANC1 PRELID2 PBX2 LGALS3 PCMTD1 METTL26 MRPL20 NUCKS1 PTP4A3 PIP4P2 NEK2 PACSIN1 NCALD MCL1 TAF13 NDUFV3 OPTN FBXO46 POLR2B PPP2R3A PARD6A NUS1 SAPCD2 MOGS NOP16 OSGEPL1 RETREG1 NAT1 RASA2 SWAP70 GTF2H1 NRBF2 MTHFD1 RASGRP3 NDST2 LSM2 SIVA1 POLR2J PDE4D NEU1 MX1 RUNX3 MTRR PAX6 P2RY13 NCAPD3 PGD P2RX4 NSD3 PPP4R3B MTCH2 MDH2 ORMDL2 NECAP1 QPRT NCF1 SLC30A4 MSL2 MDM4 PSMC4 TSR3 PRKCZ NDE1 MRPS35 NUP54 SPPL2B PDHA1 MRPL4 SMIM3 MAPKAP1 MAN1A1 PDIA5 RETREG2 PLIN2 PCP2 MYO1E PPCS MRPL22 OAS2 TOR1AIP1 PLXNB2 PCID2 KIF11 PEA15 RUNDC1 NUP43 ODF2L PARP11 MCTP2 NFKBID OGFRL1 PHF6 PIM1 LMNB2 MED6 NDUFA1 PPP6R3 SLC9A7 MOAP1 PRKCD MN1 PHF13 NFATC2 SMIM12 PRR11 NIPAL3 OAS1 NCF4 PLPP2 RAP1GAP2 PGM2 SEMA4B PRDX3 PLIN4 PEX6 PRKCA RBAK PTPDC1 SLC17A9 LRR1 PTPN9 MEF2C NUF2 RDH10 NAA40 MTOR REXO1 NDUFB7 PRKD3 OGFOD3 PPP3CC NCK2 SNRPB2 NOP14 TBC1D23 PTCD1 RHOU PDE1B RPP25L RALY KDELR2 NUSAP1 SYNE2 SLC68A1 NUP93 THEMIS2 MT1F MYBL1 PLCXD1 SPARC MX2 OVGP1 NDUFS3 PHF1 NUBP1 PCED1B ICA1 NFKBIE ZFP69B TJP2 TP53INP2 POLD2 MED10 RPP21 PIK3R5 PLBD1 PDE7A MRPL43 NETO2 PPIL4 KIF23 RHOF PAXX MYO6 RAB6A OLR1 SCNN1A PI4KA SPEG MFSD12 MGAT2 PITPNA MRPS10 NFKBIZ RPL36 NEB POLR2A NPTN NUP160 POP7 RARG LDAH OXNAD1 PARP9 RALGPS2 MELK RPS5 MREG MRPS6 NDUFB9 NDUFA11 SH2D3A PYCARD MRPS26 VPS8 STAT3 PDXK PLK2 NIF3L1 NAA30 MRPS5 LTA ISG20 NSUN7 MLH1 NAPSA RFLNB MYBBP1A LIG1 RAD51D OSM PRKCB PDK1 NCOR2 NXT1 KIF22 RBBP4 TINCR PTK2B PLEKHA7 METTL9 MGST3 MRPS31 NDUFA8 PPIL1 RB1CC1 PEPD PUS3 SLC9A8 PFKL STAB1 SLC33A1 MMACHC NCKIPSD KIF4A MCM4 LY96 LEF1 MYO5A KIAA0040 PIN1 NPC1 MICAL2 NUDT5 SCARB1 NCAPH NSMCE4A PSMB8 PCIF1 MYO18A PGGHG PABPN1 NRP2 POLRMT MINDY2 PPP1R3B PIP5K1A SELENOS POLR1B MRPS24 PLEK PEX5L PEX19 MYB PI4K2A POMGNT1 SP140 POLR3B PCCB OTUD1 NABP1 NAMPT NRROS RPS3 PPIL2 SCAPER TREM1 N4BP2L1 MRPS7 MEF2D PIM2 PELI1 MYO1F RIPK4 MTFR1 PTBP3 NFKBIA UBC VPS9D1 PSMA2 NID1 NUP50 PFAS MAP4K2 NOA1 NAA10 PLCXD2 NFKB1 TPRG1L UTP23 NKG7 RASSF6 MRPL40 NBAS PIGQ RGS12 POLR2G MIB2 PHLDA1 PTGER2 PRICKLE3 NDUFAF4 PTPN1 NAIP NSUN2 TWSG1 OTUB1 PLD6 ZNF483 MYD88 MECR RAB3IP RWDD2A RDX MRPL19 NAA16 RAB21 NPAT NPM1 SLC25A12 PDCD4 SCAMP2 SARM1 VPS37A PSMG1 RAB37 PLA2G4C EXOC2 POLR3E PSMD14 PHLPP1 PPP1R13B SGSM2 PGRMC1 NFE2L2 NCEH1 MPZL3 PDLIM5 RNF123 RPL37A PHACTR1 SAV1 SCRIB P4HTM OSBPL5 MIPEP RAB34 MBNL1 MRPL9 NOD1 MRPS33 PRKDC PRNP MAPK1 MTA1 NUTF2 MTMR1 NR1D2 PXYLP1 RIMKLB MRPL44 NT5DC3 NME6 POLR1C MYH9 PELI2 NDUFA10 EIF2AK2 NDC1 PRR5 PLAUR MILR1 NUCB1 NUDT9 MTMR2 OPA3 PCGF3 NAF1 NSUN4 NDUFAF3 PKIA TMEM97 PDPK1 NID2 METTL2B OGFR PIGT RERE POMC NR1H2 ZNF852 NDUFAF7 RWDD1 NDUFAF2 SERPINB2 MRPS18C NDUFS2 KLHL17 MED22 PIK3IP1 PITPNC1 NBN VMA21 PXN PARP16 SAR1A NXF1 RAP1B POR PJVK PTPN22 PAK4 LIMA1 PLEKHM2 NAB2 LXN RAB24 PLAT POLR2H POMT1 SELENOW QSER1 NME3 PER2 MRPL11 LAPTM5 MTO1 PLK4 PRKCI SERPINB1 PLAGL2 NDUFA2 RAB27B PKD1 PCSK7 SLC7A6OS PLEKHA1 MCM5 PHC1 OS9 NAP1L1 MKI67 OSBPL2 NAT10 PDP2 TMEM44 MRPS12 NPLOC4 MSANTD4 NCAPD2 PFDN5 S100B RABL3 PALLD PIP4K2C RING1 PPFIBP2 MT2A OSER1 MRPL46 RPRD1B NSA2 RPL11 RCAN1 PANK1 UMODL1 NDUFV2 PLAC8 RAB33B NKIRAS1 OFD1 PKIG RAE1 OSTM1 ZSCAN2 MPG OSBPL9 PADI2 NEK8 OSTF1 PIK3CB LUZP1 SMARCC2 PLXDC1 PSMA7 PAFAH2 KLRC1 OIP5 POLG ORMDL1 N4BP3 MIS18BP1 SDF2 PRRC2B NDUFA5 PON2 RAB14 PIP4K2A PPP1R2 RBKS PRSS23 NKRF MSL3 NINJ1 MXD4 NAB1 RPL27A PTGFRN PPARA NOC3L NME1 POLE2 NUDCD1 PTPN6 RTN4IP1 PARD6B POGZ PTTG1 PBXIP1 PARP8 MED31 PHF21A NRIP1 MRPL16 NOP53 PLXNA1 PDIA3 MARCKS PNN PFKM TRAF7 MYCBP2 LRRC23 SIK3 MYO7A TSPAN2 PLA2G12A TNFRSF1B PDE8B ZNF532 NFKBIB MTURN RASGRP1 PA2G4 MPP1 MDN1 MANF NCOA5 POLR3K MED15 NFATC1 PTPRE NADSYN1 MRPL17 NFE2 PTPRN2 RPL38 MYO1G PGAM1 NEDD9 PAFAH1B2 TSPOAP1 NOM1 MPC2 NR4A2 LPIN1 PIGP PAG1 PLEKHM1 PAPOLG PCLAF TTC33 SMOX MFF PLEKHO1 MDFIC NRGN NT5DC1 NRF1 PSMG4 NGDN NR1H3 MTAP PRCP RPL30 NPAS2 MYLIP NUP35 NFYA RAP2A TNFRSF10D PIGC MBD2
Column: BLOODA_ADV-2025-015894-mmc3.xlsx-Gene_Sets-Unnamed_99

Genes (703): LMAN2 ZBTB22 NME6 NT5C3B NSUN2 FBXW9 PLA2G7 SFXN1 NAA15 MYB NSMCE2 PPP1CA NLRP3 RDH10 PDXK NCOA5 MICU1 RPL39 PXN PARL SEZ6 PCMTD1 QSOX2 SLC31A2 STAU2 MLF1 PPP4R2 NINJ1 MTMR10 NAPSA PAIP1 NF1 PGM1 PLOD3 PDK1 SCAF8 RASA4 PRELID1 PHB2 PABPC3 PIP4K2B NAAA PDE4DIP MTX2 POLR2L PIM3 NME7 PTPN13 NOA1 RGS10 MKNK1 PGK1 SNRNP35 RPUSD4 MLX SLC10A1 MTA3 PADI2 MEF2A NCAPD2 MYOM1 PDF MTFR2 PTX3 OAT PDE6C NDUFA2 PBDC1 RNF149 MGAT4B RNF167 PGP NUP58 PEX7 MLEC PHKB PLOD1 PNPLA6 MYL12B TTBK2 MSL3 NR4A3 OARD1 LRRC8C KHDRBS1 PEX26 OXLD1 NANP PAN2 PARP8 PIK3CD MIA3 RALGAPA1 SALL2 PPIE PHLPP2 LYSMD2 MKRN1 NOP9 NKIRAS1 SIRT5 NOD1 PHTF1 MVB12B PEPD P2RY14 PCP2 PRKCE PARD6G PPM1A NELFE MRPL40 NSD3 NDUFAF8 NDUFAF5 NDUFA7 MROH1 PDSS2 MTSS1 RGP1 PNRC1 ODC1 NFE2L1 MMAA PRELID3B PLXNA3 LGALS1 NINJ2 MFSD12 SNX16 WDR13 ITGAE RPA2 PFDN5 RASGRF2 KIFC1 PHF3 OSER1 MOB3A MINDY2 SECISBP2 NDUFA9 NUCB2 PODXL NUDT21 TNFSF13B SLC27A2 EXOSC1 NDUFB2 POLI PTTG1 NFX1 TTC39B PAK1 POU2F2 PSMD1 PRNP NRGN PDXDC1 MESD RASGRP1 RALGPS1 PPP3CA NUMA1 OCEL1 PRKCI SCFD1 PLCB3 SCARB1 RAVER1 PTK2 MZB1 MYO5A PRKG2 PEA15 RAB30 PIAS3 TINF2 MRPL52 NIF3L1 RAB8B TECPR1 NMB MRPS21 KIF22 NSD1 PLRG1 NEDD4L MRNIP NRROS PLP2 RAD23A NFKBIB PGD SCLY MYCBP2 PSMA6 NAB2 PARP9 VPS37C PANK1 SART3 SPATA7 PGM2 PGGHG PPFIBP1 SELENOW NCBP1 RXYLT1 MEMO1 POLDIP3 PLIN2 PAPSS2 SNN PTRH1 RAPGEF6 PTPRJ PLXNC1 POU6F1 PIAS1 POLR3D MVB12A KHSRP PDP1 PPP1R3F NDUFB11 MRPS12 RAB11FIP1 NEO1 PCGF6 PIK3R3 NDUFB8 PAG1 ZMIZ2 MED12 MYO1G MRPL32 RBMS2 PITHD1 RASGRP3 MS4A1 PITPNC1 POLG N4BP3 PKD1 NUB1 NDE1 PTGS1 MIB1 NKIRAS2 PLCL2 NCSTN ZXDB POU2AF1 NOP58 MYO9B OAS3 MRPL12 MBD4 MSH6 RBM10 ZNRF3 PRRG4 NT5C3A MCM10 TYMP PRUNE1 PTGES2 MMD P3H3 MRPL17 MPHOSPH9 PARP10 KLRD1 PRR5L PPAN NR4A1 TNFRSF8 RGS13 PLXND1 MTFR1 PELI2 PNPLA7 NAA10 RPS5 OSTF1 PLAA TSPAN13 MRPS18B NOP56 PHF7 NAGPA RSAD2 MUC1 PLEKHG2 PROSER1 MYBL2 NDUFV2 PLCB1 PACSIN1 OSBPL9 NCF1 PCNX3 NCF4 NUTF2 NUCKS1 RELL1 MTCH2 NLRX1 MRRF MFSD2A RAD51 SLC23A1 MICAL1 MELK PTCH2 OST4 NFIL3 PIK3R1 MVP PPHLN1 TLR3 MYLIP PJA2 PIGU OPN1SW PCGF5 NNT NDC80 SLF2 REPS1 KLRC1 POC1A MKNK2 NCOA4 NPAT OGFOD3 SELPLG MEOX1 SBNO2 LSM4 MKKS MFHAS1 SNRPB PLXNA1 RGS16 RAB20 NDUFA12 NR2F6 PTPRO SNPH SEMA4B R3HDM4 MSMO1 SLC2A3 PLAUR PHF6 RPS6KA1 PKIA NDUFV1 POMGNT1 NME1 PPM1D PPA1 OXCT1 MGST3 RAB27B LDHA PPDPF MT2A SLC25A35 SSR1 PARP3 SLC61A1 RBM4B RAB24 SERTAD1 PAPSS1 PIM2 PARP12 S100A6 P2RY13 RIOK3 MRPS28 NTPCR NOP10 PERP TMEM268 RASD1 PDK3 PRDX6 MLLT3 PINLYP PDE7A PELP1 PTPN14 SCAP RNF135 NCAPH2 PACSIN2 PRADC1 PGAP2 METTL26 RIOK2 PCED1B MTMR4 NSMF NDUFAF7 LGALS9B PCF11 NPHP3 MAPK11 OSBP PFKM NGDN OCIAD2 NDUFB9 MGST1 PLK3 NIT2 OSBPL3 NDUFS3 TMEM91 NT5C1B NDEL1 SETX MTHFD2 NATD1 NUDT19 MYBL1 NUDT1 OSBPL8 LITAF NFATC2IP NEK6 PRCC OTUD6B PILRA PTPRE POLR3A NCKAP1L NLE1 PTPN9 RBBP6 PPP1R37 PIGL PLCG1 PSMA7 ICOS PDE6D NCKIPSD NTRK1 PROCR PPP1R16B PAQR8 PRR12 SMCR8 TBC1D10A RINL NCF2 PTP4A1 NEDD8 OVGP1 NSF NT5E NKRF PBX4 PMPCA PARP6 NISCH MYO6 MYOF MRPS34 PIGQ NUP210 RNF11 SNUPN PPT2 EIF2AK3 NARF RIPOR1 SYTL3 PRRT1 NIT1 PLTP SGO1 QPRT PDS5A RUFY1 PSMB2 PARN OTUD5 PRKAG1 PCNT TMEM185A RAB33A MTMR9 TMC8 PSMB1 PIM1 POLE NCBP2 RAB40B MFN1 RBCK1 PKM PRPSAP2 PPIH METAP1 NUP205 PDIK1L TPMT STK40 NUSAP1 PLAG1 MARCKS RANBP6 OGFRL1 SMTN MRPL33 NAB1 NFKBIA RPL17 PHLPP1 PLEKHO1 RPL36AL RAB23 SF1 RHNO1 OSM RASGRP4 KLRG1 MRPL46 PCBP3 GUF1 PLEK TXN NRBP1 PTTG1IP RALGPS2 KIAA0319L TTC7A NEK2 NEFH MNAT1 MRPS2 NR2C1 WDTC1 PIK3R5 MRPS22 SATB1 PKIG MAPRE1 MIS18A MYO1D TCF20 NAPRT PROK2 STAM PLPP5 NFS1 NDUFS4 NPC1 NDUFS7 RFK PCBP4 MGAT1 PJVK MYO1F PLEKHA5 NBN PPFIBP2 POMT1 RPL35 MYH9 NFKBIE MCM5 NDUFA6 NR1D2 MAPK1IP1L PAPOLA PLEC NAF1 PAM RFNG OGT RPL12 TAOK3 MTF1 PHC3 PIK3C2B MZT2B MACO1 PLK2 NUCB1 TRIP10 NFAT5 RFLNB RNF19A NUFIP1 PLEKHH1 POU2F1 SNW1 ZNF862 NOTCH1 VWA5A N4BP2L1 PDE4D PLXDC1 SPECC1 MORF4L1 PLSCR1 RCL1 NOL10 NFE2L3 PARP16 PDGFRB SIPA1L1 OAS2 RAD23B PABPC4 NAA40 NSMCE1 MAP3K1 PDSS1 MYL6 MRPL23 MRPL18 STAP1 TMSB4Y ORC2 PSEN2 MAGT1 OSMR NSMCE3 COXFA4 UTP6 MNDA TTC4 NEMP1 PLD3 NQO2 NOTCH2 MRPS11 NANS PDHB OAS1 PKP4 TRABD PDE4B MTERF2 SEMA3G NDUFS6 PBX3 PKIB RBKS NUP133 NECAP1 UNC50 NOP53 PCTP SUMO4 PNPLA2 MRFAP1L1 VANGL1 NCAPG2 NCK2 PLCXD2 PCSK5 PAK4 LSM2 REEP4 PAGR1 UNC45A MIER3 PCNX2 NCR1 OS9 RAP2A PACS1 MICU2 RANBP9 RRBP1 PLPP1 RAB11A NBEAL2 NPM3 RANBP10 OSBPL5 MED27 SELL MX2 LTA PHLDA3 PJA1 PNKP NUFIP2 NEK4 PSEN1 LRRK2 PRKCSH KLHL7 RAD17
Column: BLOODA_ADV-2025-015894-mmc3.xlsx-Gene_Sets-Unnamed_100

Genes (695): PPP3CC REPIN1 NUDCD2 PLK3 NPM3 RNF19A NEK7 PWP1 NPM1 MSL1 NUDT7 PUM2 PACS1 PRKAB2 SPCS2 NINJ1 MAPK1 PPP3CA NR2C1 MELK NDUFA13 PFN2 NUDT2 PHYH PORCN PPP2CA NUBPL THNSL1 STK10 MCM7 PDLIM2 NOG PEX3 NCAPH2 PIP4K2A PISD MZF1 POU2AF1 PDE4D OPTN PPM1L MFSD1 PPP1R15A NFIL3 RC3H2 TM7SF2 NT5C2 SNX30 PLXNA3 PPRC1 PRPSAP2 PILRB PRDM5 TTC7A SLC35E4 TTL PDZD11 PHGDH NCK1 NUP93 MYO10 SNTB2 OTUB1 MIA3 PEMT PPARGC1B PYCARD NUP35 PFAS PCCB PIP5K1C NEFH NIPBL PLCD3 PDE4B N4BP1 TNFSF12 PPP6R1 PPP1R15B PITPNA MPV17 TTLL12 STRN PLSCR1 NREP NFKBIE PAN2 MNT VASN SRGAP2 RMND1 PCMTD1 MSANTD4 SH3YL1 MYL6B EIF3J NIT1 SP140L OSBPL1A NAB2 PEPD RPL6 PDAP1 PHPT1 KIF2C NOD2 RPL13A RAB24 NDST2 RPRD1B NEURL4 PHLDA1 MYO1C PCED1A MTG2 NOSIP NUCKS1 ZMYND11 R3HCC1L NDUFAF6 NCKAP5L NLRP1 P3H3 PRR3 RBM17 OCRL MVB12A PITPNC1 PPP1R35 PLA2G4C RAB33A RBAK NDE1 RAB27A SLC18B1 PAM RPL35A NCAPD2 PIP4P2 HDAC7 NFKBID MX2 PIP4K2B PPP6R2 PHLDA2 PLSCR3 NOP58 NUMA1 RBMXL1 MKI67 P2RX1 NCALD PARK7 PIGH OAT PPP1CA NDFIP1 COXFA4 OXA1L PCGF5 PIK3IP1 RASSF5 NLRC5 TBX21 PPP2R3C NAT10 NOL12 SOAT2 PGAP3 PECAM1 OSER1 RBPJ PASK PDE3B PIK3R5 OSGIN2 PIGW NRBF2 SERPINH1 P4HB PLXNA2 NSMCE1 MAN1C1 PTPDC1 IFNAR2 OSBPL8 NATD1 NCAPD3 PTBP1 NCF1 MRPS33 MMD SOCS3 NDUFAF7 PXK MYO6 SUN1 RGS10 MTIF2 POLR3C LMNB1 ORC2 REEP5 NSUN4 NDST1 MYCBP MGST2 RANBP10 UCP3 NPLOC4 PBK MPP1 SMAP2 RGS14 NAB1 NPRL2 PDGFB MRPL20 MRPL2 NLN PPIG NR4A3 MSH6 PRKCE PFDN2 KLRC1 POLG PPIL1 MON1B TLR3 RALA PLCXD1 NAMPT LTA MTO1 NFATC3 MYL6 NOP10 PCYT1A NSF PSMB1 MYADM NME1 PLBD1 PKNOX1 PKIA POMC PARP16 SCML4 MRPS22 PPME1 NDUFB9 NR1H2 PREX1 RRS1 RPL4 POU6F1 NR3C2 NBEAL2 RAVER1 SFXN5 NDUFB10 POU2F1 LTA4H OXNAD1 NMI RASA2 POLR3E POLB MYDGF RARA NUCB2 YKT6 MAPK9 NDUFS7 PPIL3 PSD3 PTPN22 NOP56 TRABD2A NFKBIZ PKP2 NANS PDLIM7 TXNRD3 RSBN1 PAWR NEDD8 RFX2 POR PAK1 MRPL17 MTMR1 SAMHD1 RPS14 MTSS1 MYH10 PLA2G12A RBM15 PPIF MTRR WNT10B MTHFD2 PARP3 NINJ2 PPP4R1 TMEM223 NFU1 OTUD1 RSRC1 PAK4 NABP1 MTM1 KIF3A PPARD PPP4R2 PRSS23 SNTB1 MXD1 MORF4L2 RTL8C TNFAIP2 PTGS2 SUSD6 MRPS35 PAK3 LGALS3 STX3 NUMB PANX1 ORC1 PKIG MRPL48 LCK TUBB6 NR1H3 PTTG1 RGS2 MGAT4A RPL5 RIC3 PPP1CC MTA3 RPSA NQO1 P2RY14 RALGAPA1 PIKFYVE PARL RAB30 PLCG1 NDUFA2 PON2 MRPL15 OVGP1 PBX2 PLK2 NUDT1 PHLPP2 SLC30A4 NKG7 RAP1B RBM6 PCM1 PLCB1 SNRPB2 PIBF1 NOC2L NUP155 NDUFA5 P2RX4 PRR29 OPRL1 RBM48 LRWD1 PIGF OSBPL7 SGPP2 ORMDL1 TIPRL RBM28 MUC20 PER1 YIPF5 TWF1 PLCB2 MX1 PNO1 NELFB SIRPA PARP14 MED28 NAA15 TPR NIT2 MRPL18 MLX MAP2K3 SAMSN1 PLXDC1 NLE1 MYB PGP NNT RGS1 PUS7L MTMR2 ITGB7 PLTP SERPINB2 MRPL36 SERPINE1 SAR1A PLXND1 MOB4 NDUFA8 NCOA3 PCNT SCAMP1 SF3A1 OSBPL11 PARD6G PSAT1 RBM5 PLXNB1 MIEN1 WDR48 NAPEPLD NEK2 RALB PATL1 RCL1 NUSAP1 NBN SLC25A45 PGAP1 NAA38 NDC1 RHD NUB1 PNKD PRMT2 NANP NUCB1 MPST NUDT17 NDRG2 MRPL1 MRPS12 MRPS18A RPL32 PKN2 MMS22L OXCT1 PDLIM1 UBE3A MSL3 SERINC5 NUDT19 LMO2 MARF1 MICALL1 PDK1 PDE4DIP PCBD2 USP53 OCIAD2 PSMG2 NDFIP2 PINX1 OGFR PRRG4 PLXNC1 PHF13 NCEH1 SLC37A1 NELFA S100A4 NDUFB6 PLCG2 PLA2G6 NCF2 PAIP1 RAP1GAP2 NDC80 NCOA1 USP9Y PRCC PSMB2 PHKA2 OAS1 MTX2 PAIP2 TMEM102 NF2 PLAGL1 PCLAF OTUD4 RMDN3 TRIM28 MEPCE TRIM69 SDCBP PELI2 PTPN13 RASL11A NDUFV2 PPP1R13B NAA20 PARP6 NMT2 SLC9A1 RNF19B RXRA NT5C3A PTDSS2 N4BP2L2 NIFK PCBP4 P2RY8 PLEKHA3 NUP214 PLEKHM3 MRPL54 RPS18 KLRK1 MTREX PRUNE1 NUBP1 PEA15 MAN2A1 PSMD14 NGDN NFE2L3 NDUFB7 NDRG1 RBKS ORAI1 RAPGEFL1 MCFD2 PRPF8 SCO1 RASGRF2 METTL9 PLEKHA2 RABGAP1 PCBP2 LEF1 MIS18A NUDT6 TCF7 RITA1 SIPA1L3 MIF4GD PPOX SNX15 PXN PPDPF KGD4 TIPE1 SEMA4C OGFOD2 NUP133 PCSK7 MLLT3 MBD4 PDE6G NEK8 SIRPB1 SGSM2 NECAP2 PAG1 PCDH9 MTPAP EYA3 PLPP6 NT5C MRPL16 RNF123 PSEN2 RFLNB PGRMC1 POC5 MAFG NOD1 PHF5A NEIL1 MGST3 PSMB5 PLPPR2 PPIE MIF LIMS1 PLEKHA5 MTCH2 LYPLA2 MYCBP2 NEIL3 NDUFAF5 PRKCB PARVG NDUFC2 NDUFB5 RAB10 MPDU1 P4HA1 NOTCH2 SIK1 PEX2 RIOK3 PLA2G7 OMG MOSPD2 PCF11 MICA PDHB NPC2 SEPHS2 PFDN4 PAICS RNF215 S100A6 STS ZNF132 MZT1 OSTF1 NPC1 WBP4 PFKFB3 PHF6 RBM10 PBX4 RAB43 PDIA4 PTPN14 SNRPB P4HTM PTP4A3 MYO1F NECAP1 MAP3K5 PLXNA1 PIM2 PHC1 OIP5 OAS2 PHLPP1 MXI1 RBM3 POGZ RAB8B N4BP2 MLH1 PIDD1 POMGNT1 PCED1B PLEKHG4 PRKAR2B MYSM1 NDUFS3 MID1IP1 REST KLRG1 KLHL28 PIAS3 MOGS MRPL41 RNF11 SPICE1 FHL1 SVIL SLC30A1 NOC4L PPP2R5A NBDY ORC6 POP1 RALGPS2 PHF21A PFDN5 ORAI2 MARVELD2 MRPS28 TBC1D13 NUP37 NASP RASGRP2 SETDB1 PFKM MS4A6A PPM1F PIK3CD PNN PPP1R14B MPEG1
Column: BLOODA_ADV-2025-015894-mmc3.xlsx-Gene_Sets-Unnamed_101

Genes (680): N4BP3 RAB30 SLC35F6 PTPRC NR4A1 SLC47A1 NDUFB11 PRADC1 MOSPD3 SLC40A1 NOP9 NANS NAB1 KIF4A NAGK PLPP2 KLRC1 WDR36 PPM1D NUDC PKD2 NACC1 NAIF1 PSMG4 MBD1 PDE8A PTPRE MLF2 NUS1 PPP4R3B MRPS2 NDUFV3 MIPEP MED8 RNF43 TCP11L2 MDC1 MXRA8 MND1 RPL7A NEIL1 NFIL3 PHACTR2 MREG NDRG1 NAP1L2 MTMR1 MRPL58 RFXAP OMA1 MAP4K3 PAICS SLC52A2 NAA38 NR2C1 NEDD9 RNF213 WASF1 NT5E SWSAP1 PSMD8 KLRK1 RNF167 MVD MORC4 PIM2 PRKAR2A NEIL3 NUMA1 RANBP10 SIRPG OTUB1 PUM1 SGSH NDUFA1 NEMP1 PARVB SELL MGAT1 MTA1 TUBB4B RUBCN PIGL NDUFV1 POC5 MPPE1 PHAX NBN RAB27A RPL37 RBM7 RIPK1 SLC44A2 TFCP2L1 KPNA2 PPP2CA NEK9 RNF166 NMRAL1 PANK3 NR2C2 PECR SEC16A NSMCE2 OAS1 PSMB8 MYB NFATC2IP PPP1R10 PLCXD1 VSIG4 PCNX4 PLCB1 PADI4 OVGP1 PACS2 OSBPL3 RBM12B OXSR1 MRPL37 SLC31A1 MTHFD1L VEGFB NEK7 PDAP1 NAPSA NSMAF PLCD1 LTBP4 SDHC MYL6 NCF4 TXNRD3 LSM1 PNO1 PDLIM5 PRDM15 PPP3CB PML PRR5L NCAPG2 PRMT3 PLK2 PGM2L1 MAD2L2 PSMD14 PLEKHA7 MXRA7 RBBP9 PLEKHB2 NOD1 PIBF1 PLAC8 RASAL3 PRPS2 ORC5 NR4A3 TET2 PHGDH PLXND1 NFE2L1 PLS1 PCLAF RIC1 OSM NOC3L SOCS2 PNN NLE1 NUDT15 PPP3CC PI4K2B HELZ PHF1 NSUN4 MRPL15 PLEKHA1 PACSIN2 MYO10 MYEF2 NCOR1 MRPS5 MTDH PITPNA NSD2 PITPNB PRCP PMEPA1 OAS2 KLHL7 PELI2 PKIG PSMB10 SNX16 UBXN2B OSER1 SIL1 RBMS3 MMS19 RBM11 NFE2L3 POU5F2 LXN PIN4 MYD88 TK1 SPINT2 PPP1R14B NPC1 PIP4K2C NUDT9 RNF19B ZNF202 NR3C1 PCSK5 NXT1 SNX27 PHC2 PIM1 PDE6A PSMD7 PLPP1 PCF11 PNRC1 NLRX1 UBE2G1 REEP4 PDE9A MAPRE2 RFX5 TBC1D2B PLEK NMI PLCXD2 PAIP1 NID1 RAB20 PDGFB NUDT19 PEX12 STAG1 TMEM126A SLA PARP9 PPIA MICAL2 RBMS2 MOCS2 PTPRK TRAPPC13 RCN3 NUP62 RAB31 RNF130 PRF1 SF3B5 PADI2 MRPS33 NTMT1 NCOA6 PITHD1 NRGN NNT RASA2 PPM1F NSUN2 MOAP1 PDSS2 NKAP PMS2 UBL7 OAT PTPRA PIM3 NT5C3B MRPS18C NOCT RCCD1 RASA3 PSMC3IP ZBTB35 RASSF2 POR OXSM POLD4 RAD54L PI4KB LYSMD1 RSU1 PRKCA MRPS18A SCN8A PRDM1 NSL1 NUP50 NCKAP1L MTA2 MRPL45 NUDCD1 YTHDC2 PCTP SLC5A2 U2AF1 NRIP1 ORAI1 PAFAH1B1 RBX1 MIEN1 LRRC32 SKA1 NDUFA12 NADK SOCS1 RLN1 PBXIP1 PDZD8 RCSD1 MYH10 SCAND1 TRAPPC6B NBEAL2 MRE11 OTUD1 MLH1 OSBP MMP9 RCAN3 RTN1 PRH1 PLXNC1 PPP1R21 SPA17 PAF1 NGRN PFKM PTPRJ PLXDC1 PLOD3 PASK RORC SFR1 NOLC1 KLRG1 TBP PITPNM1 RAP2A NAPEPLD RAD23B ORC2 SPON1 NUDT1 PPIL2 OLR1 MCM6 MOK NAA30 PTPN1 PQBP1 NUCB2 RGS13 PELO SYDE2 SMG8 NME7 PEX16 RPS6KL1 SFXN2 OGFOD1 PFAS MZT2B NDUFA9 PRRC2C PNRC2 OARD1 PIEZO1 PIP4K2A PDE4DIP RHOH PARP8 RPS14 PCCA PCBP1 SMARCA2 POU6F1 PDRG1 OSGEPL1 RAB11FIP2 PARN RGS16 MRTO4 MSL3 NCOA3 PAQR8 PHTF2 PRKD3 SLC10A3 PDE4D KNTC1 MED15 NDRG3 NCAPG PECAM1 PCMTD1 WNT11 RECQL PUM3 PIGC TNFAIP6 LRIF1 NME1 MPV17 PRRT1 STX10 TMEM119 PI4KA PARS2 MTPN PHLDA3 PIK3IP1 MRPL13 MSRB1 NUB1 PARVG NPAT NDUFB5 PDE8B PCNA PRKCD MYO5A TTL FITM1 MRFAP1L1 TSSK4 PDE7B PPP1R15A PLAG1 NFATC2 PAFAH1B3 MYDGF NIT2 NLK NXF1 NDUFA7 PKMYT1 NFKBIE PLXNB2 RIBC2 MS4A6A NDUFA8 TBC1D5 NHSL2 PIN1 METTL26 NAMPT PGF PLPPR2 RLF PA2G4 PLGRKT PET117 SENP1 PIK3CB RC3H2 TYMP S100A13 PAQR6 PLA2G4C NEK4 PTP4A1 NBAS PWWP2B P2RX4 MRPL23 RAPGEFL1 PSIP1 PCNX1 SNX4 NUP93 PRKAB1 PLEKHM3 LMBRD1 PGRMC2 MYH3 PIK3CA PDCD10 SLC22A17 SEC61G PHLPP2 MYO1E TMEM65 OGFRL1 PPP1R37 NUP43 PAK1 NPC2 IL1R1 ULK2 SLC26A11 RHOF PCGF6 PNPLA8 SFMBT1 PROCR RARS2 MCM7 ORC6 RAB10 PHF5A NAT1 PHF23 NCAPD2 NDST1 PSAP NSFL1C PPIP5K1 NKTR STX8 NDUFS3 NUP133 SMCHD1 TRMT1 PDCD4 MRC1 SAMD4B PER2 MCOLN3 KGD4 PSME4 PTTG1 PRMT9 TMEM234 P4HTM SELENOH MRPL22 PARP14 SH3BP2 PKD2L2 PLCE1 NFKBIZ PPP1R12B P3H4 KLHDC3 PSMA2 PF4 MKI67 NDC1 RPL38 NDUFA6 RASGEF1B NOP16 PHPT1 PLEC MRPL18 PLSCR1 MRPS18B NCBP1 NT5DC3 PSMA6 RASGRP2 RGS3 PIAS1 PLAGL2 NINJ1 PGD PTGS1 RMP64 MYL6B ORAI2 PARP4 PGLS NUCKS1 PKD1 SNRPF NDUFS7 SERPINE2 PFKFB2 PCMTD2 PDCD1LG2 ROCK2 SBK1 P3H1 PLA2G6 WDR26 NAA50 PKIA RDH5 PGS1 NISCH PDE4B RPL12 PLCL2 NDUFC1 EIF3K NUP58 NAPG MRPL57 MTO1 RPL15 MXD3 NECAB3 RRP12 PPP1R7 NR1D1 SLC16A5 TOMM22 NACC2 NOD2 PLEKHB1 PDK3 RBL1 PPP2R5C LYSMD2 SOCS6 NHP2 MTX2 NEDD8 NDUFS4 PGAP1 RELT PPCDC POLG2 POLR3A OLA1 NCAPH PRPF19 NCF1 RFC1 RGCC RAP1GAP2 RPL10 NFIC PRDX5 NOTCH1 FAIM NFE2 ZFP36 LITAF NOTCH2 LSP1 KRTCAP2 POLR3D RYR3 PHF20 PARP16 PDLIM1 MPEG1 PAG1 PRCC SCAF4 PCIF1 PBRM1 NUDT16 MRPL48 SAP30 PHLDA1 PHC1 PNPO RBKS TBX21 OS9 PAXBP1 RPL6 PPT2 SDC4 PDE7A PHTF1 PTPN13 PIK3R5 NME3 MRPS25 RBM4B PDGFRB MYBL1 RXRB PARP6 PRKAR2B NKG7 MVB12B OXT PSEN1
Column: BLOODA_ADV-2025-015894-mmc3.xlsx-Gene_Sets-Unnamed_102

Genes (677): NDUFS4 PDIA3 RNF44 RILPL2 MRPS2 MT1X PIM3 POU2AF1 WFS1 RDH5 RAB20 NFATC3 PON2 NUDCD3 MVK NUCB2 PDE1B TBPL1 NLK R3HCC1L METTL3 RGS3 NUP93 PPP1R21 NSA2 PELI1 SMAD7 MAP2K3 RAB12 TNFAIP2 PIDD1 RAPGEF1 MIS18BP1 SLCO4A1 NDRG1 MRPL45 TBL1XR1 RDH11 PBX4 MICAL2 PDCD1LG2 MCL1 MDM4 TNFSF9 PAK1 NCBP1 RNF31 PANK4 PLEKHG1 NOP10 PTTG1 NDUFB3 PHLDA1 PTGES3 TUBB4B TBX21 PXYLP1 TTI2 PTGES2 PLS3 PIP5K1C PCMTD2 NUP37 OSBPL2 PIGP RAI14 PRKACB NT5C3A PDP1 RRP12 PFN1 PLCD1 PRRT1 NDUFA3 RGS16 PIGB NDFIP2 MTMR6 PIM1 REXO4 PI16 PLAUR RBM41 ULK4 PRR14 NCSTN PBX3 NEDD4 LXN SNX29 RFX3 RAB3A SLC9A5 PTGFRN PDE9A PIK3CD KLRG1 NOCT SOS2 RAB8B PDE4B PREP TDRKH TMEM184C PAK2 PMEPA1 NOTCH2 SLAMF1 PNPLA7 MTA3 PIK3R3 OPA3 P3H1 NUBP1 SLC25A22 SPINT2 PIGS NELFA SLC19A2 RPS3 RPL38 REV3L SFXN2 PITHD1 SESN3 SDE2 PBXIP1 RMND1 TENM1 PARP16 STYK1 OGT NUP107 PBX2 PNRC1 PLAC8 NCKAP1L PFN2 SEMA3A MLLT3 MAP3K7CL PGPEP1 PIAS3 PSMG1 PRKCD RBFA NDUFAF4 SLC5A5 TOP3A NDC80 NUAK2 RPS12 PLEKHF2 MRPS34 PCDH12 NPTN NT5C2 MYLIP NUP43 TRIM16 PDE7B RMDN3 MRPS26 MYO1F TULP2 NEK2 PLTP TNFRSF12A PRKD3 PSMB10 MPPE1 MYC SASH1 PLAG1 RFXANK NIF3L1 MRTO4 PLXNB2 NEDD8 SLC25A4 RIPOR2 PI4K2A MYD88 RUFY1 KLRK1 SPOUT1 PROCR NABP1 NRGN PRKD2 NDUFAF1 PAM16 PIGC NCKAP1 RNASE6 NFKB1 PIK3R4 PHRF1 RPL39 MAP1LC3B NIT2 RNASEK LSM4 PITPNC1 SETD4 PTPRK KTI12 ZFPL1 PRR13 MRPL12 NRCAM RGS5 PDIK1L MYO15B TYROBP MTCP1 PRDX6 POMP PDCD4 NBN PLS1 PEX5 NSMCE3 PLPBP MYLK RASD1 QSER1 MRPL3 SGK1 SLC8B1 KRTCAP2 MRPL18 RASGRP2 RAB33B ORMDL2 MVB12A RCAN1 PCSK7 MOB3A POLR1A MRPL15 PARK7 PFKL PARP1 SAT1 PHKA2 RHOF PMM2 PDCD7 SLC25A25 RPL19 COXFA4 NDRG3 PSMD6 PI4KA HNRNPA2B1 STAB1 TMEM263 MCM7 PTX3 MRPS10 PSIP1 RPL7 MSMO1 NETO2 PAPSS1 PLEKHG2 MCMBP MPP1 PLEKHO2 SEPHS1 PTGER4 NOL7 PIK3CB RPS7 NDUFAB1 MS4A1 MBP RASA3 MRS2 MRPL11 NAP1L4 RPL10 PLXNC1 REEP6 PHF20L1 RIN1 PRPSAP2 RBM48 PFKFB3 TRIM2 NID2 PLXDC1 PMFBP1 UBE2J1 RAB3GAP1 NOB1 PLCB3 PLXNA1 NAB1 LSM2 POLR3B LPIN1 PA2G4 OPA1 SEMA4D NXT1 S100A8 MX1 PTGS1 OSBPL1A PPP2R5A PLOD1 RUNX3 SCNN1A PLBD2 RPGR MRPL35 NSD1 OXA1L MRPS18B PACRGL RAD21 NDUFS5 PYGL PDE6D NAT14 PIN1 SLC33A1 NDST1 NOD1 NMRAL1 NDUFA8 NCEH1 RNF8 NPEPPS RSPH9 POU6F1 MTMR14 PDXK PSD3 PNPLA8 PELI2 NCAPD2 SNX30 PDE8A NASP RPUSD1 PPP2R1B OPTN WWC1 PIK3R5 P2RX5 NR4A2 POLD1 TMEM229B PCGF5 LY86 NEMP1 NR4A1 PNN PPP2R5C MTG2 REV1 NUP188 POU5F2 SLC16A5 LAIR1 PMPCA POPDC2 OSTF1 NCAPG2 NXF1 NEIL1 PCMTD1 MAP7D1 PPAN NANP POLDIP3 PLCL2 NOLC1 PRKCB PSPC1 SHPRH NKRF RINL PIGA NBR1 SLC25A34 SAT2 NME4 PLEKHM1 MYL6 PPP4R2 NFIL3 NEDD9 PRELID3B ZNF404 PDE4D TBC1D7 PWP1 PLLP PDCD2L PTGS2 NPC2 PYCARD PARD3 KPNB1 PDZD11 PSAP PRIM2 NOP2 WDR12 UBXN8 PUM3 PARG UPK2 OAS1 SCML1 NCAPH MRPL19 PIK3IP1 SNCA NCAPD3 MXI1 NDUFA1 SERPINB2 NDEL1 MT1E PLEKHA1 MTX1 MYADM PHLDA3 RUFY3 WDR44 RAB37 PTPRJ PAPOLA MRPL23 OXCT1 NR4A3 RFTN1 MELK NEIL3 NNT PECAM1 PIKFYVE NKG7 PNO1 PDS5A PHKB PITRM1 ORAI2 SLC25A29 NELFB OAS3 TMEM245 RNF168 PSEN2 NUSAP1 PTPN12 OSM MYBL1 PPP1R3B RHEX PCGF6 N4BP2 PPP1R12A NUP153 ZNF142 PCSK5 NME1 NFATC2 METAP1D PRRC2B PFKP NDUFA13 OXNAD1 NDUFS2 SLC67A1 PRDM1 PRDM5 PLBD1 NOP16 NT5E SMARCD2 PLPP5 PPM1B PCGF3 VIPR2 POLR2M RASSF2 PRDX4 NPM3 PER2 KLRC1 NDUFA9 PRNP PLEKHA8 PHF21A PSMA3 PLD3 LACTB2 PRPF6 OPN3 PAXX RIPK2 PRR11 MYB PHACTR2 MRPL39 ODC1 IL4R STAT1 SAFB2 STRN3 FOXRED2 NBEAL2 PPP1R10 MTMR12 NDUFAF5 P2RX4 LPAR6 PARP8 PPRC1 PKD1 RRS1 SIRT3 PEAK1 TXN PRMT2 RCN3 NUDT4 MYSM1 NRBP1 MRPL40 PTGER2 STX4 QSOX1 SNX9 PTK2B RNF213 TBC1D2 RALGDS NIPAL1 OGFOD3 ORC4 NUDT1 RMP64 NAXE NOA1 PACS2 NUP214 SLTM RAB5B RBM15 SLC15A3 PLK2 PDE4DIP RETREG2 PML PLXNA2 RBM38 RGL4 PHF11 PNPT1 PGRMC1 SLC16A10 PHTF2 NFKBIE POLDIP2 PRSS23 OTUB2 UQCRC2 PLP2 SGTA PRKCA PPP6R2 SEC14L1 PIP4K2C NFYC OSGIN2 PPP2R5E PDK1 SELENOF NAALADL1 PUDP PISD NFRKB PLEKHA2 LGALS1 SIRAL1 LAG3 NEK3 SPATA2L NOL4L ZCWPW2 NAGK NCOA6 OSBPL10 MRPS22 PAPOLG TLCD1 SLC12A2 RAB1B NCOA5 PDE7A RND1 OSGEP MIF NUDT11 MICAL1 PSMC6 POGLUT1 OCIAD2 NPM1 P2RX7 NELFCD RMND5A PILRB PSTK RBL1 MTDH MRPL34 OAT ERLEC1 PAK4 SLC11A2 NR1H2 PLEKHF1 TMEM170A PDK3 NLRC5 NSF RGS12 MRPL17 PRKDC PRRC2C KGD4 PSMA6 LAMTOR5 NSMAF SUB1 PAFAH1B3 SAMD4A MTF2 NCOA3 PGAP3 PBK RIOK2 ZNF821 PDSS2 UCN MTF1 RPL37A TMBIM1 MSRB1 NSMCE4A PKIB MTHFD1L MLLT6 PSMD2 RIF1 RBKS MRPL27 PCIF1 PDLIM2 POM121 PANX1 PDZD4 LRPAP1 PDF PAQR6 MZB1 RBPJ MRE11 P4HB
Column: BLOODA_ADV-2025-015894-mmc3.xlsx-Gene_Sets-Unnamed_103

Genes (696): PCGF1 PPP1R35 SUCO NCF1 NFKBIA PA2G4 SLC35G1 PARG RPA3 NASP PBX3 WAPL TBL1X PRPF38B PDE4DIP MX1 PANK1 PFDN1 PTK2B PARK7 PITPNM1 PLK2 PACRGL MYO6 SCAMP1 RTCA POMC POGZ PAM OGFOD3 PCCB WIZ MRPL18 RPL34 PC PECR NUDC NABP1 NUCB1 MAPKAPK3 NARF RBBP7 RPH3AL NLE1 POM121 NDUFS1 RPGR MYO18A PLCD1 PSENEN NR4A1 NOP9 SPOCK2 PIM1 MTCH2 SLCO4C1 SHISA5 PNP PGGHG NECAP1 NDUFS6 RIPOR2 PTP4A1 SFXN5 PPP2R3C NINL RTCB PDE1B MTHFS NIPAL3 OGT NUP85 NCAPD3 RYK POLD2 PHF13 PWP1 PARP11 SDF2L1 MYO1F PDCD6IP POLE2 PCNX2 NTHL1 NXF1 NEO1 NSMCE1 PLS1 TMEM214 PAIP2 STK35 NELFE RER1 PCYOX1L RBM4B SNRK PTGER4 PATJ MSN HSD17B1 MTHFD2 SOX6 QKI PIH1D1 SCAND1 OSBPL8 NUSAP1 PRRC2C LAT PIDD1 MRPS22 PSMG4 SCAI RAB20 MND1 PLCG1 SIRT1 SERINC5 PPM1G NCR1 PLSCR1 NCKAP1L PIK3CB MED20 PELP1 RASL11B PEX14 PTPRC PKP2 RNASE6 PDCD5 ZNF394 PPIP5K2 PLXNB1 PAFAH1B3 PTRH1 NIT2 MRPS14 PTCH1 RNF41 PDE7A RGS3 PDS5B SLFNL1 NUP43 RAB5B SLC1A4 NRM PRUNE1 PPFIBP2 ST3GAL4 PAIP1 NDUFB3 NPTXR PTPN20 RAB27B PARL PHF21A NQO2 NLRP3 NDUFA13 MTFR2 NFKB1 PKD1 ZDHHC11 PHLDA1 NDUFS3 PHC1 NUDCD3 PELI2 NOCT RBCK1 NUDCD1 ZMIZ2 PNKP PRRC1 NCAPH OSBPL9 RHOBTB3 PPIA MT2A PPP1R16B PITPNC1 PIK3R5 MLX PITPNB PLXDC2 NOP58 NR4A3 NDC1 MRPL35 PRPF31 PRAF2 ZNF736 PRRG3 RRAD SLFN12L IL6R PRKCB NCBP1 SATB1 PINX1 RBM38 PLAC8 PSMC3 PDE4B NMB QTRT1 PSMD11 PI4K2B LAG3 PRNP MRPL45 PMM2 SMKR1 NOP16 NDEL1 PLEKHF1 NEK3 P2RY13 PRRT1 SLC22A4 PMVK PGF OSBPL2 RNF157 NMNAT3 TNFRSF18 SLC35E1 NDUFAF1 PDE6D NBR1 PYHIN1 MFNG RBM42 RAB24 UPB1 PDXK NKAPD1 PLBD1 MRPL15 PPARGC1B TNF PLEKHA5 RPS15A MTMR3 SLC23A2 RBM12 RPL11 NPC1 PDE9A N4BP3 RALGPS2 PPIL1 PML PRKRA RAB11FIP1 MVK POLR2A PASK RAB8A PEF1 PEBP1 KLRG1 PIEZO1 VAT1 RIN3 MRPL28 OSM RPL14 PAPSS2 PCIF1 PDK1 ST3GAL2 KRTCAP2 RNF125 NME7 NFATC1 PTOV1 NELFA NLRP6 PAICS ORMDL2 NFE2L3 PLXNA1 UBE4B POLD1 NOC4L PLD3 OAS1 PPP5C PTTG2 SNX21 SC5D NDUFA2 MSMO1 PRKAG2 PDCD4 PHF20L1 PPM1B OSBPL5 NCOA3 MTAP NFXL1 MTSS1 SRXN1 PXN PINK1 RRP8 VAV3 RAP2A NUP54 LRIG1 PTPRA RGCC PELO SIT1 MTCH1 PSMD14 PRKCH NSUN2 NTRK1 SIRT4 SMARCB1 PLPP1 PWWP2B PKP4 NABP2 PJA2 MED13 PIK3R1 OSBPL3 PTPRM PDPK1 PFDN6 MYLIP RPL29 PRKDC NEURL4 MYO1E UGCG NUP133 RFX2 NEK2 NXPE3 PLAUR PPP1R3B POLR2C NAT10 PRELID1 RYR1 PKIG NRBF2 TBC1D9 PRMT3 PCNX1 NUDT3 RAB3GAP2 PPM1D SYNM PEAK1 NAF1 NDUFAF3 OSTC PKM TMEM71 MMD POLR1A PDE8A RAP1GAP2 MTHFD1 FBXL14 PPP1R10 MKI67 RIT1 RGP1 PPT1 TCTN2 POLB SCN8A OGFRL1 MZT1 MPHOSPH9 POLR3A NEMP1 PIM2 PI4K2A MYCBP P4HA1 PLCB1 TEC RMDN3 PTGER2 QSOX1 NRP2 TRIP10 MEMO1 PLEKHA2 RNF144B RAB21 OSER1 PNISR NLK RERE RCAN1 ZC2HC1C NOMO1 RHOBTB2 OAS2 PLEKHN1 NIP7 NUP93 MYO5A NDOR1 NR1H3 PHACTR2 RILPL2 REXO1 PI4KB LRRC8C PLP2 SPATA24 PRDM1 NRDC NECAP2 NME1 PSMB7 COXFA4 SNX20 NRAS PDE3B PERP TRAPPC8 RAB25 NDUFB11 MAP3K21 PSMB10 NUP210 RNF138 PTBP3 NEDD9 PCK2 MGA PSMB9 PLEK MRPL37 PARP14 RNF141 RHOH RGS1 ZNF416 PEX5 MEX3C UPK3BL1 PGAM1 LAMP1 SERPINE2 MTERF1 NUFIP2 NSUN7 LSM5 RFX7 PPP1R37 PTMS SF3A3 PBLD PFDN5 PCMTD2 PARN PAFAH2 NKTR R3HDM1 MRPL58 MRPS31 PECAM1 RASA3 PPA1 PEX5L LAMP2 MKNK1 NDUFA7 RPS6KA2 PPP4R2 PEA15 RARS2 RNF123 PRDX1 MTFR1 SYNGR1 PCNT SNTA1 TULP2 MZT2B PABPC4 NDRG3 NSDHL PEX2 SUSD2 NEDD8 NRIP3 PPP2CB OXER1 TCIRG1 RAB12 PTS SLC16A10 PSMD5 FRAT2 OPLAH PLRG1 PCYT1A PLXNB2 MTREX TRIP12 NDUFAB1 KLRK1 NUDT4 NDUFB8 SON TMEM126A PIK3IP1 PLXDC1 PTDSS1 RAB37 MTPN MTMR12 PTGS1 PNO1 RDH11 PHB2 SPATA1 SH3RF3 PAGR1 LPIN2 OASL NKIRAS1 PUS3 OGFR NSA2 WDR82 NREP RCN2 MTMR7 SH3GLB1 MRPL22 NANS RCN1 ERP29 RAPGEF6 RTN4 NFIL3 NDC80 PCMTD1 SMARCA2 POLD4 RLF PPP2R2D PSMB2 ZNF200 MZT2A SLC25A14 PIP5K1A RHOU LYSMD1 PJA1 SSBP2 PSMC1 SETD3 SF3A2 MAPRE2 THOP1 SLC25A51 SOAT2 PKNOX1 PITHD1 PGD NFYB PARP8 LGALS1 MTFP1 TXK SPAG5 RPS10 LYL1 RIPK1 LYN STX5 NDUFA11 PBRM1 PLOD3 R3HDM4 OAF RBMS2 PHGDH ORC1 NSMF PPP2R1B NDRG1 PPP2R5D OSTM1 RAB4A PLEKHB2 NUP50 TECPR1 OAT PPP3CA KGD4 RPL7A NFAM1 RNASEH2A PLK3 MRPL30 TP53 PEPD PRDM10 PEX26 MTMR14 TDRD7 NSMCE2 NFAT5 OST4 PSMD4 PIK3AP1 PHF2 POFUT2 NUF2 PLCXD2 METTL5 RFC1 NUFIP1 REPIN1 OPTN MLF1 SELP NMD3 PDZD8 LARS2 NPL MRPL43 NUDT22 NR1H2 SECTM1 SLC25A44 PARP6 PEX11A SLC30A1 PFN2 NEFH NSUN5 PPP6R3 NT5E POLR3D MREG PHKG2 NAA10 RPLP2 RAB11FIP4 NOP56 NLN PIGA NFKBIB MAT2A RNF19A RPL36A TUBA4A SCAPER MYBL2 NUTF2 RNF175 NF1 PACSIN1 PIP4K2A PKIB REC8 PELI1 PUM1 NNT TUSC2 PLXNA3 PGAP3 NOL7 RAB33B NUP153 PRUNE2 USP27X PALB2 MX2 REG4 UQCC3 NUBPL TMEM18 NIPBL PSMB5 PCCA SLC25A35 MRTO4
Column: BLOODA_ADV-2025-015894-mmc3.xlsx-Gene_Sets-Unnamed_104

Paper: PMC12305223 (part 16 of 27)
